Paper: PMC11019200
Gene lists read by software from the paper's tables and supplementary files (Rummagene). Names were converted to human gene symbols, whatever the organism studied; row order is not kept.

Column: main.nxml-Table_1-gene
Genes (155): ABL1 ANAPC1 ANAPC7 ANKRD13B ARHGEF37 ASB14 ATG10 AURKA BARD1 BMI1 BRCA1 BTBD3 BUB3 CCNF CDC20 CDC23 CDCA3 CHAF1B CHFR CUEDC1 CUL4B DCAF13 DCAF16 DCAF4 DCAF7 DNAJC6 DPF2 DTL DTX2 EED ESR1 FANCD2 FBXL19 FBXL7 FBXO45 GGA1 GGA3 GTF3C2 HDAC4 HGS IFT172 ING5 KCTD2 KCTD6 KCTD7 KDM5B KDM5C KLHL17 KLHL23 LLGL1 MAP3K9 MARK2 MPP7 NAE1 NCF2 NEDD1 NLE1 NPLOC4 NUP37 NUP43 NUP62 NXF1 OTUB2 OTUD3 OTUD6B PACSIN2 PAK1IP1 PCGF1 PJA1 PLCG1 POC1A PPP2R2C PRKAA2 PRKCI PSMD14 RAD18 RAE1 RBBP7 RFWD3 RNF148 RNF2 RNF216 RNF220 RNF24 RNF26 RNF32 RNF34 RNF44 RNF8 RNFT2 RRP9 SACS SAE1 SEC13 SENP1 SKP2 SOCS2 SOCS7 SPSB2 SRC SRM SSR3 STAM STRN4 STXBP5 SUMO2 TBCB TMEM183A TMUB2 TRAF3 TRAIP TRIM16 TRIM25 TRIM27 TRIM28 TRIM36 TRIM37 TRIM59 TRIM62 TRIM65 TRIO UBA2 UBAP2 UBE2A UBE2C UBE2M UBE2O UBE2S UBE2T UBE2Z UBQLN4 UIMC1 USP1 USP14 USP21 USP39 USP46 WDHD1 WDR12 WDR27 WDR4 WDR45B WDR53 WDR62 WDR70 WDR75 WDR76 WDSUB1 WRAP53 WSB2 ZBTB39 ZBTB40 ZBTB41 ZBTB45 ZMIZ2
